Paper: PMC7701576
Source: Rummagene, which extracts columns of genes from supplementary tables. Genes are given as human symbols even where the study used another organism, and not in the table's order.

Column: JCMM-24-13235-s002.xlsx-DEG-TCGA-CGGA-CGGA_dataset-Differentially_expressed_genes_of_Stromal_group
Caption: data set and another independent data set in the Chinese Glioma Genome Atlas (Table **S1**)  Table S1  Click here for additional data file
Genes (941): A2M ABCA13 ABCC3 ABCC8 ACOX2 ACP5 ACSS3 ACTA2 ACTG2 ACTN1 ADAM12 ADAM28 ADAM8 ADAMTS1 ADAP2 ADGRB1 ADGRB3 ADGRE2 ADM AEBP1 AHR AIF1 ALOX5 ALOX5AP ALPK1 AMIGO2 AMPD3 ANG ANGPTL4 ANKRD22 ANO1 ANPEP ANXA1 ANXA2 APCDD1L APOBEC3C APOBEC3F APOBEC3G APOBR AQP9 AREG ARHGAP15 ARHGAP18 ARHGAP29 ARHGAP4 ARHGDIB ARHGDIG ARPC1B ARPP21 ARSI ARSJ ASB9 ASCL1 ASPN ATCAY B3GNT5 BACE2 BATF BCL2A1 BCL3 BDKRB2 BEST3 BEX1 BHLHE40 BIN2 BIRC3 BSN BST2 C1QA C1QB C1QC C1QL1 C1R C1RL C1S C1orf162 C1orf54 C2 C2orf80 C3 C5AR1 C6orf141 CA10 CA12 CA3 CA9 CABP1 CACNA2D4 CADM2 CALHM6 CALY CAMK2A CAMKV CAMP CAPG CARD16 CARD6 CASP1 CASP4 CASP5 CATSPER1 CAV1 CAVIN1 CBLN1 CBLN2 CCDC8 CCK CCKBR CCL13 CCL18 CCL2 CCL20 CCL26 CCL3L3 CCL4 CCL5 CCL7 CCL8 CCN1 CCN2 CCN4 CCR2 CCR5 CCR7 CD109 CD14 CD163 CD2 CD248 CD28 CD300A CD300C CD33 CD36 CD3D CD3G CD44 CD48 CD52 CD53 CD68 CD69 CD70 CD72 CD74 CD84 CD93 CDCP1 CDH10 CDH18 CDH20 CEACAM4 CEBPD CEBPE CELF3 CELF4 CFAP144 CFB CFD CFH CFHR3 CFI CH25H CHD7 CHI3L1 CHI3L2 CHRDL2 CHRNA9 CHST2 CKMT1A CLCF1 CLDN23 CLEC12A CLEC2B CLEC4A CLEC4E CLEC5A CLEC7A CLGN CLIC1 CLIC6 CMTM5 CNGA3 CNN1 CNN2 CNTFR CNTN1 CNTN3 COL12A1 COL13A1 COL18A1 COL1A1 COL1A2 COL20A1 COL3A1 COL4A1 COL4A2 COL5A1 COL5A2 COL6A1 COL6A2 COL6A3 COL8A1 COL8A2 COLEC12 COPZ2 COXFA4L3 CP CPVL CPZ CRB1 CREG1 CRH CRIP1 CRTAC1 CRYM CSF1R CSF3 CSMD3 CSPG5 CST6 CST7 CSTA CTHRC1 CTSB CTSH CTSL CTSS CTSZ CUX2 CXCL1 CXCL10 CXCL13 CXCL14 CXCL2 CXCL3 CXCL5 CXCL6 CXCL8 CXCL9 CXCR4 CXXC4 CYP1B1 CYTH4 CYTIP DACH2 DCN DCX DDIT4L DEF6 DENND2D DES DKK1 DLGAP1 DLL1 DLL3 DMRT2 DNAH9 DNM3 DOK3 DOK6 DPP10 DPP4 DPYD DPYSL4 DRAM1 DRC1 DSCAM DSCAML1 DSE DUSP1 DUSP26 DYNLT5 EFEMP1 EFEMP2 EGFL6 ELAVL3 ELAVL4 ELFN2 EMILIN1 EMILIN2 EMP1 EMP3 ENG ENPEP EPHA2 EPHB1 ERBB3 EREG ESM1 ETNPPL ETV7 EYA1 F11R F13A1 F3 FA2H FABP5 FAM181B FAM20A FAM20C FAM222A FAP FAXC FBLL1 FBLN5 FBN1 FBP1 FBXL16 FBXO32 FCGBP FCGR2A FCGR2B FCGR3A FCGR3B FCGRT FERMT1 FERMT3 FES FGF12 FGF9 FGFBP3 FGL2 FHL2 FHOD1 FILIP1L FKBP11 FLNC FLRT1 FMNL1 FMOD FN1 FNDC1 FOLR1 FPR1 FPR2 FPR3 FREM3 FRMPD2 FRZB FSD1 FSTL1 FSTL4 FTL FXYD5 FXYD6 FYB1 FZD7 G0S2 GABBR2 GABRA1 GABRB3 GABRG2 GAD1 GAD2 GADD45G GAL3ST1 GALNT5 GALNTL5 GASK1B GATA6 GBP1 GBP2 GBP3 GBP5 GCNT1 GDAP1L1 GDF15 GFPT2 GGT5 GIMAP4 GJB2 GLCCI1 GLIPR1 GMFG GNG3 GNG4 GPNMB GPR17 GPR183 GPR26 GPR65 GPR84 GPX8 GRIA2 GSAP GSDMD GUCA2B GXYLT2 GZMA GZMB GZMH GZMK HACD4 HAMP HAVCR2 HCAR3 HCLS1 HCN1 HECW1 HES5 HES6 HEXB HEYL HK3 HLA-A HLA-B HLA-DMA HLA-DMB HLA-DOA HLA-DPA1 HLA-DPB1 HLA-DQB2 HLA-DRA HLA-DRB1 HLA-DRB3 HLA-DRB4 HLA-DRB5 HLA-E HLA-F HLX HMOX1 HMX1 HOXB2 HOXD3 HP HPCAL4 HRH1 HS3ST3B1 HSD11B1 HSPA6 HTR2A HTRA3 IBSP ICAM1 IDO1 IER3 IFI30 IFITM1 IFITM2 IFITM3 IGFBP2 IGFBP3 IGFBP4 IGFBP6 IGFBP7 IL10RA IL18 IL1B IL1R1 IL1R2 IL1RAPL1 IL21R IL2RA IL32 IL4I1 IL4R IL6 IL6R IL7 IL7R INA INHBA INSYN1 IRAK3 IRX2 ISG20 ISLR ITGA1 ITGA3 ITGAX ITGB2 ITGBL1 ITPR3 JAML JCHAIN JPH3 KCNB1 KCNB2 KCNC2 KCND2 KCNE3 KCNE4 KCNH8 KCNIP3 KCNJ15 KCNJ9 KCNN4 KCNQ1 KCNV1 KCTD12 KCTD4 KDELR3 KHDRBS2 KIF5A KLHL23 KLRB1 KLRC2 KLRC3 KLRC4 KYNU LAIR1 LAMA2 LAMA4 LAMB1 LAMC3 LAPTM5 LCP1 LCP2 LGALS1 LGALS3 LGMN LGR5 LHX2 LILRB1 LILRB2 LILRB3 LIMS3 LMO1 LOX LOXL1 LOXL2 LPL LRFN2 LRRC10B LRRC25 LRRC32 LRRC4 LRRC4C LRTM2 LSP1 LTB LTBP1 LTF LUM LUZP2 LXN LY75 LY96 LYN LYVE1 LYZ MAFB MAL2 MAN1C1 MAP2 MAP3K7CL MAP3K8 MAPK13 MAPT MARCO MAST1 MCOLN2 MCUB MEDAG MEOX2 METRNL MEX3A MEX3B MGP MGST1 MICA MILR1 MIPOL1 MLKL MMD2 MMP1 MMP11 MMP19 MMP7 MMP9 MNDA MOXD1 MPPED2 MR1 MS4A14 MS4A4A MS4A6A MS4A7 MSN MSR1 MXRA5 MXRA8 MYBPH MYL12A MYL9 MYO1G MYOF MYT1 MYT1L NABP1 NAMPT NCF1 NCF2 NCF4 NDRG2 NEFL NEGR1 NETO1 NEU4 NEUROD1 NEUROD2 NEXMIF NFKBIZ NIBAN1 NID2 NKAIN1 NKAIN4 NKX2-2 NLRC4 NMU NNMT NOD2 NOL4 NOS2 NOX4 NPC2 NPL NPPA NPTX1 NPY NR0B1 NRGN NRXN1 NSG2 NXPH1 OCIAD2 OLFM3 OLFML2B OLFML3 OLIG1 OLIG2 OMG OSM OTP P2RY6 P2RY8 P3H2 P4HA2 PACSIN1 PAK3 PAK5 PARVG PCDH11Y PCDH12 PCDH15 PCOLCE PCOLCE2 PCP4L1 PCSK2 PCSK5 PDGFD PDGFRA PDGFRB PDGFRL PDLIM1 PDLIM4 PDPN PDZRN4 PERP PGAP4 PHACTR3 PHYHIPL PI3 PLA2G2A PLA2G5 PLAU PLAUR PLBD1 PLEK PLEK2 PLIN2 PLK3 PLOD2 PLPPR3 PLPPR5 PLSCR1 PLTP PLXND1 PODNL1 PODXL2 POSTN PPARG PPBP PPIC PRG4 PRKCZ PROCR PROS1 PRRX2 PRSS23 PSD4 PTAFR PTGER4 PTGS1 PTGS2 PTPN7 PTPRC PTPRT PTX3 PXDNL PYCARD RAB20 RAB32 RAB33A RAB34 RAB3C RAB42 RAC2 RANBP17 RARRES1 RARRES2 RASAL3 RASL10A RASL11B RBFOX1 RBP1 RBPMS RCN3 RDH10 RELB RELN RETN RFTN1 RGL4 RGS1 RGS18 RGS7 RHBDF2 RHOH RIMS2 RIMS3 RIPK3 RIPOR3 RIPPLY2 RNASE1 RNASE2 RNASE3 RNASE4 RNASET2 RNF144B RPRML RRAD RTKN2 RUBCNL RUNDC3A RUNX1 RYR2 S100A11 S100A4 S100A8 S100A9 S1PR4 SAA1 SAA2 SAA4 SALL3 SAMD9L SAMSN1 SAPCD2 SAT1 SCG3 SCIN SCN2A SDC2 SEC61G SERPINA1 SERPINA3 SERPINA5 SERPINF1 SERPING1 SERPINH1 SEZ6L SFRP4 SH2D4A SH3GL2 SHD SHROOM3 SIGLEC1 SLA SLAMF8 SLC11A1 SLC12A5 SLC15A3 SLC16A10 SLC16A3 SLC16A5 SLC1A6 SLC25A21 SLC25A41 SLC32A1 SLC39A8 SLC43A3 SLC47A2 SLC7A7 SLCO2B1 SLIT1 SLITRK1 SLITRK2 SLITRK4 SLITRK5 SLN SLPI SMIM3 SMOC1 SMOC2 SNAI1 SNAP25 SNAP91 SOCS3 SOD2 SOD3 SOHLH1 SORCS3 SOX11 SOX6 SP140L SPHK1 SPHKAP SPINK1 SPOCD1 SPON2 SPP1 SPRY1 SQOR SRCIN1 SRGN SRPX2 SST SSTR1 ST3GAL1 STAB1 STAC STEAP3 STING1 STMN2 STMN4 STOX1 STRA6 STYK1 SULF1 SUSD2 SUSD5 SV2B SVOP SYN2 SYNPR SYP SYT1 SYT13 SYT4 SYTL3 TAC1 TAFA1 TAGLN TAGLN2 TAGLN3 TASL TBC1D10C TCERG1L TCIM TCIRG1 TDO2 TES TFEC TFPI2 TGFBI TGFBR2 TGM2 THBD THBS1 THBS2 THEMIS2 TIMP1 TLCD2 TLR2 TLR8 TMEFF2 TMEM154 TMEM176A TMEM176B TMSB15A TMT1B TNC TNFAIP2 TNFAIP3 TNFAIP6 TNFAIP8 TNFRSF10B TNFRSF12A TNFRSF14 TNFRSF1A TNFRSF1B TNFSF13 TNFSF13B TNFSF14 TOR4A TOX3 TPM2 TRAF3IP3 TREM1 TRIM22 TRIM38 TRIM6 TRIP6 TRPM8 TRPV2 TSLP TSTD1 TTC39A TTC9B TXLNB TYMP TYROBP UBD UBE2QL1 UGT8 UPP1 USP43 VAMP5 VAMP8 VASN VAV1 VCAM1 VDR VEGFA VENTX VIPR2 VMO1 VNN2 VSIG4 VSNL1 VSTM2B WIPI1 XAF1 ZC3H12A ZDHHC22 ZFP36 ZNF217 ZNF560 ZNF711

Column: JCMM-24-13235-s002.xlsx-DEG-TCGA-CGGA-CGGA_dataset-Differentially_expressed_genes_of_Immune_group
Caption: data set and another independent data set in the Chinese Glioma Genome Atlas (Table **S1**)  Table S1  Click here for additional data file
Genes (941): A2M ABCA13 ABCC3 ACOX2 ACP5 ACSS3 ACTA2 ACTG2 ACTN1 ADAM28 ADAM8 ADAP2 ADGRB1 ADGRB3 ADGRE2 ADM AEBP1 AGAP2 AGPAT2 AHR AIF1 ALOX5 ALOX5AP ALPK1 AMIGO2 AMPD3 ANG ANGPTL4 ANKRD22 ANO1 ANO3 ANPEP ANXA1 ANXA2 APCDD1L APOBEC3C APOBEC3F APOBEC3G APOBEC3H APOBR APOC1 AQP9 AREG ARHGAP15 ARHGAP18 ARHGAP29 ARHGAP4 ARHGDIB ARHGDIG ARHGEF7 ARPC1B ARPP21 ARSI ARSJ ASB9 ASCL1 ASPN ASXL3 ATCAY ATP2B2 B3GNT5 BATF BCL2A1 BCL3 BDKRB2 BEX1 BHLHE40 BIN2 BIRC3 BSN BST2 C1QA C1QB C1QC C1R C1RL C1S C1orf162 C2 C2orf80 C3 C5AR1 CA10 CA12 CA3 CABP1 CACNA2D4 CADM2 CALHM2 CALHM6 CALY CAMK2A CAMKV CAMP CAPG CARD16 CARD6 CARD9 CASP1 CASP4 CASP5 CATSPER1 CAV1 CAVIN1 CBLN1 CBLN2 CCK CCKBR CCL13 CCL18 CCL2 CCL20 CCL26 CCL4 CCL5 CCL7 CCL8 CCN1 CCR2 CCR5 CCR7 CD14 CD163 CD1D CD2 CD247 CD248 CD28 CD300A CD300C CD33 CD36 CD3D CD3G CD44 CD48 CD52 CD53 CD68 CD69 CD70 CD72 CD74 CD84 CD8A CD93 CD96 CDCP1 CDH18 CDH20 CDH8 CEACAM4 CEBPE CELF3 CELF4 CFB CFD CFH CFHR3 CFI CHGB CHI3L1 CHI3L2 CHRDL2 CHRNA9 CHST2 CKMT1A CLCF1 CLDN23 CLEC12A CLEC2B CLEC2L CLEC4A CLEC4E CLEC5A CLEC7A CLGN CLIC1 CLIC6 CMTM7 CNN2 CNTFR CNTN1 CNTN3 COL12A1 COL13A1 COL18A1 COL1A1 COL1A2 COL20A1 COL3A1 COL4A1 COL4A2 COL5A1 COL5A2 COL6A2 COL8A1 COL8A2 COLEC12 COPZ2 COXFA4L3 CP CPVL CPZ CRB1 CREG1 CREG2 CRIP1 CRLF1 CRTAC1 CRYM CSF1R CSF2RA CSMD3 CSPG5 CST6 CST7 CSTA CTHRC1 CTSB CTSC CTSH CTSL CTSS CTSZ CXCL1 CXCL10 CXCL13 CXCL14 CXCL2 CXCL3 CXCL5 CXCL6 CXCL8 CXCL9 CXCR4 CXCR6 CXXC4 CYBB CYP1B1 CYTH4 CYTIP DAB2 DACH2 DCBLD2 DCN DCX DEF6 DENND2D DES DIRAS3 DKK1 DLGAP1 DLL1 DLL3 DMRTC1 DNAH9 DOK2 DOK3 DOK6 DPP10 DPP4 DPYD DPYSL4 DRAM1 DSCAM DSCAML1 DSE DUSP1 DUSP26 EFEMP1 EFEMP2 EGFL6 ELAVL3 ELAVL4 ELFN2 EMB EMILIN1 EMILIN2 EMP1 EMP3 ENG ENHO EPHA2 EPHB1 ERBB3 ERBB4 ERC2 EREG ESM1 ETNPPL ETV7 F13A1 FA2H FABP5 FAM181B FAM20A FAM20C FAM222A FAP FAXC FBLL1 FBN1 FBP1 FBXL16 FBXO32 FCGBP FCGR2A FCGR2B FCGR3A FCGR3B FCGRT FERMT1 FERMT3 FES FEZF2 FGF9 FGFBP3 FGL2 FHL2 FKBP11 FLNC FLRT1 FMNL1 FMOD FN1 FOLR1 FPR1 FPR3 FRMPD2 FRMPD4 FSTL4 FSTL5 FTL FXYD5 FYB1 FZD7 G0S2 GABRA1 GABRA5 GABRB1 GABRB3 GABRG1 GABRG2 GAD1 GAD2 GADD45G GALNT5 GALNTL5 GAPT GASK1B GATA6 GBP1 GBP2 GBP3 GBP5 GCNT1 GDAP1L1 GDF15 GFPT2 GIMAP1 GIMAP2 GIMAP4 GJB2 GLCCI1 GLIPR1 GMFG GNG3 GNG4 GPNMB GPR18 GPR183 GPR26 GPR34 GPR65 GPR84 GPX8 GRIA2 GRM1 GSAP GSDMD GUCA2B GXYLT2 GZMA GZMB GZMH GZMK HACD4 HAMP HAVCR2 HCK HCLS1 HCN1 HCST HECW1 HES5 HES6 HEXB HEYL HK3 HLA-A HLA-B HLA-DMA HLA-DMB HLA-DOA HLA-DPA1 HLA-DPB1 HLA-DQB2 HLA-DRA HLA-DRB1 HLA-DRB3 HLA-DRB4 HLA-DRB5 HLA-E HLA-F HLX HMOX1 HMX1 HP HPCAL4 HRH1 HSPA6 HSPB3 HTR2A HTRA3 IBSP ICAM1 IER3 IFI30 IFITM1 IFITM2 IFITM3 IGFBP2 IGFBP3 IGFBP6 IGLL1 IL10RA IL17D IL18 IL1B IL1R2 IL21R IL2RA IL4I1 IL4R IL6 IL6R IL7 IL7R INA INHBA INSYN1 IQGAP1 IRX2 ISG20 ISLR ITGA1 ITGA3 ITGAX ITGB2 ITGBL1 ITPR3 JAKMIP1 JAML JCHAIN JPH3 KCNB1 KCNB2 KCNC2 KCND2 KCNE3 KCNE4 KCNH8 KCNIP3 KCNJ3 KCNJ4 KCNJ6 KCNJ9 KCNN4 KCNQ1 KCNV1 KCTD12 KCTD4 KDELR3 KDM5D KHDRBS2 KIF5A KLHL23 KLRB1 KLRC2 KLRC3 KLRC4 KRT222 KYNU LAIR1 LAMA2 LAMA4 LAMB1 LAPTM5 LCP1 LCP2 LGALS1 LGALS2 LGALS3 LGMN LHFPL4 LILRB1 LILRB2 LILRB3 LIMS3 LOX LOXL1 LOXL2 LPL LRFN2 LRMDA LRRC10B LRRC25 LRRC3B LRRC4 LRTM2 LSP1 LST1 LTB LTBP1 LTBP2 LTBR LTF LUM LUZP2 LY75 LY96 LYN LYVE1 LYZ MAFB MAGI1 MAL2 MAN1C1 MAP2 MAP3K7CL MAP3K8 MAPK13 MAPT MARCO MAST1 MCOLN2 MCUB MEDAG MEOX2 METRNL MEX3A MGP MICA MILR1 MLKL MMD2 MMP1 MMP11 MMP19 MMP7 MMP9 MNDA MOXD1 MPPED1 MPPED2 MR1 MRC2 MS4A14 MS4A4A MS4A6A MS4A7 MSR1 MXRA5 MXRA8 MYBPH MYL12A MYL9 MYO1G MYOF MYT1 MYT1L NABP1 NAMPT NCAN NCF1 NCF2 NCF4 NCKAP1L NDRG2 NECAB2 NEGR1 NETO1 NEU4 NEUROD1 NEUROD2 NEUROD6 NEXMIF NFE2L3 NFKBIZ NIBAN1 NID2 NKAIN1 NKAIN4 NKG7 NLRC4 NMU NNMT NOD2 NOL4 NOX4 NPC2 NPL NPPA NPTX1 NPY NR0B1 NRGN NRP1 NRXN1 NRXN2 NSG2 NTSR2 NXPH1 OLFM1 OLFM3 OLFML3 OLIG1 OLIG2 OMG OSM P2RY6 P2RY8 P3H2 P4HA2 P4HA3 PACSIN1 PAK3 PAK5 PARVG PCDH11Y PCDH12 PCDH15 PCOLCE PCOLCE2 PCP4 PCP4L1 PCSK2 PCSK5 PDGFD PDGFRL PDLIM1 PDLIM4 PDPN PDZRN4 PERP PGAP4 PHACTR3 PHYHIPL PLA2G2A PLA2G5 PLAU PLAUR PLBD1 PLCG2 PLEK PLEK2 PLIN2 PLK3 PLOD2 PLPPR3 PLTP PLXDC2 PODNL1 PODXL2 POSTN PPARG PPBP PPIC PPP1R1A PPP1R3B PRF1 PRG4 PRKCZ PROCR PROS1 PRRT2 PRRX2 PRSS23 PSD2 PSD4 PSMB8 PSMB9 PTAFR PTGER4 PTGS1 PTPN7 PTPRC PTPRT PTX3 PYCARD RAB20 RAB32 RAB34 RAB3B RAB3C RAB42 RAC2 RAPGEF4 RARRES1 RARRES2 RASAL3 RASL10A RBFOX1 RBM47 RBP1 RCN3 RDH10 RELB RELN RETN RFTN2 RGL4 RGS1 RGS18 RGS7 RHBDF2 RHOH RIMS2 RIMS3 RIPK3 RIPOR3 RIPPLY2 RNASE2 RNASE3 RNASET2 RNF144B RPRM RPRML RRAD RTN4R RUBCNL RUNDC3A RUNX1 RUNX3 RYR2 S100A10 S100A11 S100A4 S100A8 S100A9 S1PR4 SAA1 SAA2 SAA4 SALL3 SAMD9L SAMSN1 SAPCD2 SAT1 SCG3 SCIN SCN2A SCPEP1 SDC2 SERPINA1 SERPINA3 SERPINA5 SERPING1 SERPINH1 SEZ6L SFRP4 SH2D4A SH3GL2 SHANK2 SHD SIGLEC1 SIGLEC10 SIGLEC7 SLAMF7 SLAMF8 SLC11A1 SLC12A5 SLC15A3 SLC16A10 SLC16A3 SLC16A5 SLC1A6 SLC25A41 SLC32A1 SLC39A8 SLC43A3 SLC47A2 SLC7A7 SLCO1A2 SLIT1 SLITRK1 SLITRK3 SLITRK4 SLITRK5 SLN SLPI SMIM3 SMOC1 SMOC2 SNAI1 SNAP25 SNAP91 SNX10 SOCS3 SOD2 SOD3 SOHLH1 SORCS3 SOX11 SOX4 SP140L SPHK1 SPHKAP SPINK1 SPINT1 SPOCD1 SPON2 SPP1 SQOR SRCIN1 SRGN SRPX SRPX2 SRRM4 SST ST6GAL2 ST8SIA3 STAB1 STEAP3 STH STING1 STMN2 STMN4 STOX1 STRA6 SULF1 SUSD5 SV2B SVOP SYN2 SYNPR SYP SYT1 SYT13 SYT4 SYTL3 TAC1 TAFA1 TAFA2 TAFA5 TAGLN TAGLN2 TAGLN3 TASL TBC1D10C TCEAL2 TCERG1L TCIRG1 TDO2 TENT5A TFEC TFPI2 TGFBI TGFBR2 THBD THBS1 THEMIS2 TIMP1 TLR2 TLR8 TMEFF2 TMEM154 TMSB15A TMT1B TNC TNFAIP2 TNFAIP3 TNFAIP6 TNFAIP8 TNFRSF10B TNFRSF12A TNFRSF14 TNFRSF1A TNFRSF1B TNFSF13 TNFSF13B TNFSF14 TOR4A TOX3 TRAF3IP3 TREM1 TREM2 TRIM22 TRIM38 TRIM6 TRIP6 TRPM8 TRPV2 TSLP TSTD1 TTC39A TTC9B TYMP TYROBP UBASH3A UBD UBE2QL1 UNC13C UPP1 USP43 UTS2 VAMP5 VAMP8 VASN VAV1 VDR VENTX VIPR2 VMO1 VNN2 VSIG4 VSNL1 VSTM2A VSTM2B WIPI1 WSCD2 WWTR1 XKR4 ZC3H12A ZDHHC22 ZFP36 ZNF217 ZNF560 ZNF704 ZNF711

Column: JCMM-24-13235-s002.xlsx-DEG-TCGA-CGGA-TCGA_dataset-Differentially_expressed_genes_of_Immune_group
Caption: data set and another independent data set in the Chinese Glioma Genome Atlas (Table **S1**)  Table S1  Click here for additional data file
Genes (218): ACSL1 ADA2 ADORA3 AIF1 ALOX5AP APOC2 AQP9 ARHGDIB ARPC1B ASCL1 BCAN BCL2A1 BIRC3 BLNK C1QA C1QB C1R C1S C2 C3 C3AR1 C5AR1 CAPG CASP1 CCL18 CCL2 CCL20 CCL4 CCL8 CCR1 CD14 CD163 CD37 CD44 CD48 CD52 CD53 CD69 CD74 CD86 CFD CFI CH25H CHI3L1 CHI3L2 CLEC2B CLEC5A CLEC7A COL3A1 COL6A3 COLEC12 CORO1A CPVL CSF1R CSF2RB CSPG5 CSTA CTSC CTSH CTSS CXCL10 CXCL14 CXCL2 CXCL8 CXCL9 CXCR4 CYBA CYBB CYP1B1 CYTIP DCX DENND2D DKK1 DLL3 DOCK2 DPYD DSE EFEMP1 ELAVL4 EVI2A EVI2B F13A1 FCER1G FCGBP FCGR2A FCGR2B FCGR2C FCGR3B FGL2 FOLR2 FYB1 GBP1 GBP2 GIMAP4 GLIPR1 GMFG GPNMB GPR183 GPR65 HAMP HCK HCLS1 HMOX1 HPGDS IBSP ICAM1 IER3 IFI30 IFITM1 IL10RA IL1B IL6 IRF8 ITGB2 JCHAIN KCND2 LAIR1 LAPTM5 LCP1 LCP2 LOX LST1 LTBP2 LTF LUM LY75 LY86 LY96 LYN LYZ MAFB MAP3K8 MAPT MMP7 MNDA MRC1 MS4A4A MS4A6A MX2 NCAN NCF2 NCF4 NCKAP1L NKX2-2 NNMT NPC2 NPL OLFML2B OLR1 PI3 PLA2G2A PLAAT4 PLAC8 PLAU PLAUR PLBD1 PLCG2 PLEK PLPPR1 PTPN6 PTPRC PTX3 PYCARD RARRES1 RBM47 RGS1 RGS2 RNASE2 RNASE6 S100A11 S100A4 S100A8 S100A9 SAMSN1 SASH3 SCG3 SELL SERPINA1 SERPINB1 SERPINE1 SERPINF1 SERPING1 SLA SLAMF8 SLC2A5 SLC7A7 SLPI SOD2 SOX11 SQOR SRGN STAB1 STMN2 SYNGR2 TBXAS1 TDO2 TFEC TGFBI THBD THEMIS2 TLR1 TLR2 TLR7 TMEM176A TMEM176B TNFAIP3 TNFAIP8 TNFRSF1B TNFSF10 TNFSF13 TOX3 TREM1 TREM2 TRIM22 TYROBP VAMP8 VCAM1 VSIG4

Column: JCMM-24-13235-s002.xlsx-DEG-TCGA-CGGA-TCGA_dataset-Differentially_expressed_genes_of_Stromal_group
Caption: data set and another independent data set in the Chinese Glioma Genome Atlas (Table **S1**)  Table S1  Click here for additional data file
Genes (170): AIF1 ALDH1A1 ALOX5AP AQP9 ARC ASCL1 ASPN BCAN BCL2A1 C1QA C1QB C1R C1S C2 C3 C3AR1 C5AR1 CCL18 CCL2 CCL20 CCL8 CCR1 CD14 CD163 CD53 CD93 CFD CFI CH25H CHI3L1 CHI3L2 CLEC2B CLEC5A CLEC7A COL15A1 COL1A1 COL1A2 COL3A1 COL5A1 COL5A2 COL6A3 COLEC12 CSF2RB CSPG5 CSTA CTSC CTSS CXCL10 CXCL14 CXCL2 CXCL8 CYP1B1 CYTIP DAB2 DCN DCX DKK1 DLL3 DOCK2 DPYD DSE ENPP2 EVI2B F13A1 FCER1G FCGBP FCGR2A FCGR2B FCGR2C FILIP1L FOLR2 GIMAP4 GLIPR1 GMFG GPNMB GPR183 GPR65 HAMP HCK HCLS1 HMOX1 HP ICAM1 IER3 IFI30 IL10RA IL1B IL6 ITGB2 JCHAIN KCND2 LAPTM5 LCP2 LOX LTBP2 LTF LUM LY75 LY86 LY96 LYZ MAFB MAP3K8 MGP MMP9 MNDA MRC1 MS4A4A MS4A6A MXRA5 NCF2 NNMT NPL OLFML2B PCOLCE PI3 PLA2G2A PLAU PLAUR PLBD1 POSTN PTPRC PTX3 PYCARD RARRES1 RCAN2 RGS1 RNASE2 RNASE6 S100A4 S100A8 S100A9 SAMSN1 SASH3 SCG3 SDC2 SELL SERPINA1 SERPINB1 SERPINE1 SERPINF1 SERPING1 SLA SLAMF8 SLN SLPI SOX11 SRGN STAB1 SULF1 TAGLN TDO2 TGFBI THBD THBS1 THEMIS2 TLR2 TLR7 TMEM176A TMEM176B TNFAIP3 TNFAIP8 TNFSF10 TNFSF13 TREM1 TTYH1 TYROBP VAMP8 VCAM1 VSIG4

Column: JCMM-24-13235-s002.xlsx-DEG-TCGA-CGGA-Unnamed_36
Caption: data set and another independent data set in the Chinese Glioma Genome Atlas (Table **S1**)  Table S1  Click here for additional data file
Genes (234): ACSL1 ADAMDEC1 ADAP2 ADORA3 AIF1 ALOX5AP AQP9 ARHGAP18 ARHGAP9 ARHGDIB ARPC1B ATP1A2 ATP8B4 BCL2A1 BLNK C1QA C1QB C1QC C1R C1S C1orf162 C3 C3AR1 C5AR1 CADM2 CAPG CASP1 CCL2 CCL20 CCL5 CCL8 CCR1 CCR5 CD14 CD163 CD300A CD37 CD44 CD55 CD69 CD74 CD86 CFD CFI CH25H CHGB CHI3L1 CHI3L2 CLEC5A COL15A1 COL1A2 COL3A1 COL6A3 CORO1A CP CPVL CSF1R CSF2RB CSPG5 CSTA CTSC CTSH CTSS CXCL10 CXCL14 CXCL8 CXCR4 CYP1B1 CYTIP DAB2 DCX DKK1 EFEMP1 EVI2A EVI2B F13A1 FCER1G FCGBP FCGR2B FCGR2C FCGR3B FGL2 FPR1 FPR3 FYB1 GAPT GBP1 GBP2 GBP3 GIMAP2 GIMAP4 GIMAP6 GLIPR1 GMFG GNA15 GPNMB GPR160 GPR183 GPR34 GPR65 GPR82 GPR84 HAMP HCK HCLS1 HMOX1 HPGDS IBSP IER3 IFI30 IL10RA IL13RA1 IL18 IL1B IL1R2 IL7R ITGB2 JCHAIN KCND2 KMO LAIR1 LAPTM5 LCP1 LOX LOXL1 LST1 LTF LUM LY75 LY86 LY96 LYN LYVE1 LYZ MAFB MAP3K8 MGST1 MMP9 MNDA MOXD1 MPEG1 MRC1 MS4A4A MS4A6A MS4A7 MSR1 MX2 MXRA5 MYOF NABP1 NAMPT NAT1 NCAN NCF2 NCF4 NCKAP1L NNMT NPC2 NXPH1 OLFML2B OLFML3 OLR1 P2RY12 P2RY13 PARVG PIK3AP1 PLA2G2A PLAU PLAUR PLEK PLTP PLXDC2 PRSS23 PTPRC PTX3 PYCARD RAC2 RCSD1 RGS1 RGS18 RNASE2 RNASE6 RNF149 S100A11 S100A4 S100A8 S100A9 SAMSN1 SASH3 SCIN SELL SERPINA1 SERPINB1 SERPINE1 SERPINF1 SERPING1 SHISA6 SIGLEC10 SLA SLAMF8 SLC2A5 SLC7A7 SLCO2B1 SLN SOX11 SOX8 SPOCD1 SQOR SRGN ST8SIA4 SULF1 TFEC TGFBI THEMIS2 TIMP1 TLR1 TLR2 TLR7 TLR8 TM6SF1 TMEM119 TMEM35A TNFAIP8 TNFRSF11A TNFRSF1B TNFSF10 TNFSF13B TOX3 TREM1 TREM2 TYROBP VAMP8 VSIG4 VSTM2A

Column: JCMM-24-13235-s002.xlsx-DEG-TCGA-CGGA-Unnamed_45
Caption: data set and another independent data set in the Chinese Glioma Genome Atlas (Table **S1**)  Table S1  Click here for additional data file
Genes (291): ACSS3 ADAM12 ADAMDEC1 ADAP2 ADORA3 AIF1 ALOX5AP AMIGO2 ANXA2 ARHGAP18 ARPC1B ASCL1 ASPN ATCAY ATP8B4 BCAN BCL2A1 BLNK C1QA C1QB C1QC C1R C1S C1orf162 C3 C3AR1 C5AR1 C7orf57 CADM2 CAPG CARD6 CASP1 CASP4 CAV1 CCL2 CCL20 CCL5 CCL8 CCN1 CCR1 CD14 CD163 CD37 CD55 CD69 CD74 CD93 CFAP126 CFD CFH CFI CH25H CHGB CHI3L1 CHI3L2 CLEC5A COL15A1 COL1A1 COL1A2 COL3A1 COL5A1 COL5A2 COL6A3 COLEC12 CP CPLX1 CPQ CPVL CRIP1 CSF1R CSF2RB CSTA CTHRC1 CTSC CTSH CTSK CTSS CXCL10 CXCL12 CXCL14 CXCL8 CXCL9 CYP1B1 CYTIP DAB2 DCN DCX DDIT4L DIRAS3 DKK1 DPP10 EFEMP1 EIF1AY EMP3 ENPEP ENTPD1 ESM1 EVI2B F13A1 FABP5 FAM20A FAP FAS FCER1G FCGBP FCGR2B FCGR2C FCGR3B FGL2 FILIP1L FMOD FPR3 FYB1 FZD7 GAPT GBP1 GBP3 GIMAP2 GIMAP4 GIMAP6 GIMAP7 GLIPR1 GMFG GPR160 GPR183 GPR34 GPR37 GPR65 GPX8 GRIA2 GSAP HAMP HCK HCLS1 IBSP IER3 IFI30 IGFBP6 IL10RA IL13RA1 IL13RA2 IL18 IL7R INA ISLR ITGB2 ITGBL1 JCHAIN KCND2 KDELR3 KLRC3 LAIR1 LAMA2 LAMB1 LAPTM5 LOX LOXL1 LRRN4CL LTBP2 LTF LUM LY75 LY86 LY96 LYVE1 LYZ MAFB MAN1A1 MAP3K7CL MAP3K8 MGST1 MMP9 MNDA MOXD1 MPEG1 MRC1 MS4A14 MS4A4A MS4A6A MS4A7 MSR1 MT1M MXRA5 MYL9 MYOF NABP1 NAMPT NAT1 NCF2 NCF4 NFKBIZ NID2 NNMT NSG2 NXPH1 OGN OLFML2B OLFML3 OLR1 PAK3 PCOLCE PDLIM1 PHACTR3 PLA2G2A PLA2G5 PLAAT4 PLAU PLAUR PLTP PLXDC2 POSTN PRSS23 PTGER4 PTPRC PTX3 PYCARD RARRES2 RCSD1 RGS1 RGS18 RIMS2 RNASE2 RNASE6 RNF135 RNF149 RPS4Y1 S100A11 S100A4 S100A9 SAMD9L SAMSN1 SASH3 SCIN SDC2 SERPINB1 SERPINE1 SERPINF1 SERPING1 SFRP4 SH3GL2 SHD SKAP2 SLA SLAMF8 SLC2A10 SLC7A7 SLFN12 SLN SNAI2 SNAP25 SNAP91 SNX10 SOX11 SOX8 SQOR SRGN ST8SIA4 STEAP1 STEAP3 SULF1 TAGLN TFEC TGFBI THBD THEMIS2 TIMP1 TLR1 TLR2 TLR7 TLR8 TM6SF1 TMEM176A TMEM35A TMEM71 TMT1B TNFAIP8 TNFRSF11A TNFRSF1B TNFSF10 TNFSF13B TOX3 TPPP3 TREM1 TREM2 TRIM6 TSTD1 TYROBP VAMP8 VSIG4 WIPI1 ZNF711
